Gene lists read by software from the paper's tables and supplementary files (Rummagene). Names were converted to human gene symbols, whatever the organism studied; row order is not kept.

Genes (6): BRAF, KRAS, MET, FGFR1, CDKN2A, ERBB2
Column: cancers-10-00035.nxml--Target

Paper: PMC5836067
